Gene lists read by software from the paper's tables and supplementary files (Rummagene). Names were converted to human gene symbols, whatever the organism studied; row order is not kept.

Genes (17): PIK3R3, CDK6, EGFR, RB1, E2F2, PRKCA, PIK3CB, MAP2K1, CCND1, FOXO3, ERBB2, E2F1, AKT3, GRB2, E2F3, RAF1, KRAS
Column: 12885_2018_Article_5206.nxml--Gene
Caption: (p-value = 0.0177), targeting 17 genes. We present this list of genes in Table **5**  Experimentally supported interactions between five miRNAs: miR-375, miR-582-3p, miR-326, miR-181c-5p, and miR-99a-5p, with 17 genes that are associated with non-small cell lung cancer, using KEGG pathway analysisPRKCAE2F1ERBB2E2F2PIK3CBRAF1EGFRKRASCDK6PIK3R3CCND1E2F3RB1AKT3FOXO3MAP2K1GRB2

Paper: PMC6325795
